Source: Rummagene, which extracts columns of genes from supplementary tables. Genes are given as human symbols even where the study used another organism, and not in the table's order.

Genes (15): CDK4, TP53, CCND1, PIK3CA, CTNNB1, AKT1, JUN, SRC, MAPK3, STAT3, ESR1, CD4, MYC, HLA-DRB1, CXCL8
Column: pharmaceuticals-16-01578.nxml--Name
Caption: bottleneck, eccentricity, closeness, radiality, betweenness, and stress, clustering coefficient [55,56]. The results shown in **Table 3**  List of the protein coding genes present in at least two methods from twelve different methods of the cytoHubba plugin CytoscapeSTAT3SRCPIK3CAAKT1JUNCTNNB1MAPK3MYCTP53CCND1ESR1il2HLA-DRB1CXCL8CD4CDK4

Paper: PMC10674245
